Gene lists read by software from the paper's tables and supplementary files (Rummagene). Names were converted to human gene symbols, whatever the organism studied; row order is not kept.

Genes (111): ABCC1 ABCC2 ABCG2 ABHD15 ADGRD1 ALAD ALDH2 ANXA9 ARSB AS3MT ATP6V1B2 ATP6V1G2 ATP6V1G3 BTN1A1 CARMIL1 CBS CCDC50 CCDC83 CDC25B CDH1 CENPF CLEC4D CMTM6 CYBRD1 CYP17A1 CYP24A1 DGKB DNAH8 EFCAB3 ESCO2 FABP6 FAT1 FERMT1 GABRR3 GALNTL5 GATB GGT6 GLP1R GLRX GSTO1 GSTO2 GSTP1 HFE HIF1A HLA-DPA1 HNF1A HSP90AA1 IL6R IREB2 IRGC KLHL13 KPLCE LAMA5 LAPTM5 LARP4 MCTP2 MELTF MT1A MT1M MT2A MT4 MTHFR MTRR MUC4 NEIL2 NEIL3 NLRP2 NOL10 NRAP NUP133 NXPE1 OR1N1 OR6C70 PCSK7 PON1 PRDX2 PSTPIP2 PTPRJ PYCR1 PZP RAVER1 RBMS1 RDH8 RRM2 RRP15 SCARA5 SELENOP SEPTIN9 SLC17A1 SLC22A6 SLC22A8 SLC25A2 SLC2A7 SLC35F3 SLC39A2 SLC7A8 SLCO1B1 SOAT1 STEAP2 STK31 TEX55 TF TFRC TMCO6 TMPRSS6 TNK2 TOP1MT VDR VSTM2L WLS ZNF527
Column: tr-32-195.nxml--Gene
Caption: **Table 3**  Allele frequencies and fixation index (FST) among different ethnics for selected 31 SNPsCHBBSND/PCSK9CYBRD1RRM2PELI1/HSPC159LOC100128572/IQCA1SOX2OT/ATP11BTF/SRPRBTFRCCMTM6ABCG2RASSF6/IL8MYLIP/GMPRHLA-DQB1/HLA-DQA2TOP1MTOR1N1GSTO2IPMK/ZWINTPTPRJNAV3/SYT1VDRHNF1ACLEC4DRFC3/NBEAFLJ43390/KCNH5C15orf56SEPT9SOCS6/CBLN2PRDX2CBSKLHL13

Genes (16): ABCG2 CBS CLEC4D CMTM6 CYBRD1 GSTO2 HNF1A KLHL13 OR1N1 PRDX2 PTPRJ RRM2 SEPTIN9 TFRC TOP1MT VDR
Column: tr-32-195.nxml--Gene_symbol

Paper: PMC4946415
